Source: Rummagene, which extracts columns of genes from supplementary tables. Genes are given as human symbols even where the study used another organism, and not in the table's order.

Genes (126): A2M AANAT ABCB11 ACSBG1 ACVR1 ADCYAP1R1 ADTRP AGL AKR1C3 AKR1D1 AQP1 ARID1A ARSB ASH2L ASS1 ATP1A1 ATP1A3 ATP2B1 AVPR1A AXIN2 BCKDHB BMP2 BMP4 BMP6 BRCA1 CAT CCDC62 CCNA2 CDO1 CLDN1 CLOCK CNGA3 COL1A1 CRY2 CYBB CYP1B1 CYP27B1 CYP7B1 DAB2 DHH DNMT3A ENG ESRRB EZH2 FLT3 FOXH1 GAL GDF9 GHSR GPER1 GPI HDAC1 HEYL HMGB2 HSD17B1 HSD3B1 HSP90AA1 HSPA8 IGFBP2 IGFBP7 IL10 IL6 ISL1 KDM1A KDM5B KIF18A LATS1 LBH MAOB MAP1B MBD3 MED1 MT-ND3 MYOG NCOA4 NEFL NKX2-2 NR0B1 NR1D1 NR2E1 NR2E3 NR4A3 OPRK1 OR51E2 PAM PARK7 PARP1 PCNA PCSK1 PDCD7 PDGFA PDGFRB PDX1 PGR PIAS2 PLAT POU4F1 PTCH1 PTGER2 PTPN11 RDH8 RHOXF1 SKP2 SMAD6 SMARCA4 SRD5A1 SRD5A2 SSTR1 SSTR5 STRN3 TACR1 TACR3 TAF7 TGFB1 TPH2 TXNIP TYMS UCP3 UFL1 UGT1A1 URI1 VPS11 WNT4 WNT8B ZFP36 ZMIZ1
Column: Table_3.csv--SHMRG
Caption: Click here for additional data file

Paper: PMC9895087
